Paper: PMC7917002
Gene lists read by software from the paper's tables and supplementary files (Rummagene). Names were converted to human gene symbols, whatever the organism studied; row order is not kept.

Column: v1.xml-Table_III-Gene
Genes (19): CR1 EPHA1 INPP5D PTK2B BIN1 PICALM MS4A6A CD33 CLU NME8 ABCA7 MEF2C ZCWPW1 CD2AP SLC24A4 CELF1 APOE CASS4 FERMT2
